Paper: PMC6879561
Source: Rummagene, which extracts columns of genes from supplementary tables. Genes are given as human symbols even where the study used another organism, and not in the table's order.

Column: 41598_2019_Article_54355.nxml--Gene_symbol
Caption: to ‘Of the 42 genes found to have statistically significant changes in DNA methylation, 1**3**  Genes associated with systemic biological functionsBARX1EPB49 (DMTN)AFAP1CYTH1IKZF4CYP3A4PLEKH8 (FAPP2)PBX1KDM2BMEOX1MN1TNNT3SPEGMAD1L1MCHR1NUAK1 (ARK5)RAI1S100BSEMA6DSLC1A2TBCDTGM6MEIS2STRA6TEAD1
Genes (22): SEMA6D BARX1 CYTH1 TBCD MCHR1 PBX1 TNNT3 MEIS2 RAI1 TEAD1 MN1 CYP3A4 TGM6 SLC1A2 SPEG MEOX1 STRA6 IKZF4 KDM2B MAD1L1 S100B AFAP1
